Paper: PMC5190083
Gene lists read by software from the paper's tables and supplementary files (Rummagene). Names were converted to human gene symbols, whatever the organism studied; row order is not kept.

Column: oncotarget-07-44113.nxml--Unnamed_0
Caption: and the phenotypic features of the derived CRC-SC lines are listed in Supplementary Table S**1**  Genetic alterations of 17 tumor-specific genes in CRC-SC linesACVR1BAMER1APCBRAFCTNNB1FBXW7KIAA1804KRASMAP2K4NRASPIK3CAPTENSMAD2SMAD4SOX9TCF7L2TP53
Genes (16): ACVR1B, AMER1, APC, BRAF, CTNNB1, FBXW7, KRAS, MAP2K4, NRAS, PIK3CA, PTEN, SMAD2, SMAD4, SOX9, TCF7L2, TP53
